Gene lists read by software from the paper's tables and supplementary files (Rummagene). Names were converted to human gene symbols, whatever the organism studied; row order is not kept.

Genes (90): ABCB1, ADIPOQ, AGT, AKR1B1, AKT1, ALDH3A2, ALOX12, ALOX15, APOE, ARNT, BMP1, CASP3, CAT, CD36, CXCL8, CYBA, CYBB, ETFDH, FASN, FN1, FOXO1, FOXO3, FXN, GAPDH, GCH1, GHRL, HIF1A, HMOX1, HMOX2, HTR2A, IAPP, ICAM1, IGF1, IL10, IL12A, IL2, IL6, IL6R, INSR, IRS2, ITGA1, ITGB1, JUN, KRAS, LAMC1, LEPR, MAFA, MAPK1, MAPK7, MAPK8, MIOX, MMP2, MPO, MSX2, MT-ND2, NCF1, NEUROD1, NFKB1, NOS1, NOS2, NOS3, NOX4, NR1H2, NR1H3, PAX3, PON1, PPARA, PRKCA, PRKCB, PRKCD, PRKCZ, PTGIS, PTGS2, RAC1, SERPINE1, SERPINF1, SHC1, SIRT2, SOD1, SOD2, SOD3, SPP1, TFAM, TXN, TXNIP, UCP1, UCP2, UCP3, VEGFA, WNT1
Column: 1755-8794-3-49-S1.XLS-90_NCBI_Gene2PubMed_Genes-Additional_File_1_The_list_of_90_genes_from_the_NCBI_Gene2PubMed_database_for_the_ROS-Diabetes_literature_1_154_papers
Caption: between the NCBI Gene and PubMed databases, revealed 90 unique genes associated with the **1**  Additional file 1The list of 90 genes from the NCBI Gene2PubMed database for the ROS-Diabetes literature (1,154 papers)  Click here for file

Genes (53): ACE, AGT, AGTR1, AKR1B1, AKT1, ALB, CAT, CCL2, COL1A1, COL4A1, COQ7, CP, CYBA, CYBB, CYCS, DUOX1, EDN1, G6PD, GSR, GSTCD, HBA1, HBB, INS, LEPR, MAOB, MPO, MT-CYB, NCF1, NCF2, NCF4, NFKB1, NOS1, NOS2, NOS3, NOX1, NOX4, NOX5, PARP1, PRKCA, RAC1, REN, SERPINE1, SOD1, SOD2, SOD3, SORD, TGFA, UCP1, UCP2, UCP3, VCAM1, VEGFA, XDH
Column: 1755-8794-3-49-S12.XLS-With_AbstractOnlyResult-Supplementary_Table_XIII_The_Key_53_ROS-Diabetes_Targets_Identifiable_Using_Only_the_Abstracts; 1755-8794-3-49.nxml--Symbol
Caption: identification method resulted in 21 (39%) of the 53 key ROS-diabetes targets (Additional File **12**)  Additional file 12The Key 53 ROS-Diabetes Targets Identifiable Using Only the Abstracts  Click here for file

Genes (1016): AASS, ABAT, ABCA1, ABCB1, ABCB4, ABCC1, ABCC2, ABCG2, ABL1, ABL2, ACAA1, ACACA, ACADL, ACADM, ACADS, ACADVL, ACAN, ACE, ACHE, ACO1, ACO2, ACOT11, ACOX1, ACOX3, ACP2, ACSS2, ACTA1, ACTB, ACTC1, ACTG1, ACTN4, ACTR3, ADAM17, ADCY1, ADCYAP1, ADD1, ADH1A, ADIPOQ, ADIPOR1, ADIPOR2, ADM, AGER, AGRN, AGT, AGTR1, AGTR2, AHCY, AHSG, AIFM1, AK1, AK2, AKAP6, AKR1A1, AKR1B1, AKT1, ALB, ALCAM, ALDH1A1, ALDH3A2, ALDOB, ALOX12, ALOX15, ALPI, AMBP, ANGPT1, ANGPT2, ANGPTL4, ANXA2, ANXA5, AOC3, APAF1, APEX1, APOA1, APOA4, APOB, APOD, APOE, APP, AQP2, AQP8, ARFGAP1, ARNT, ASL, ASS1, ATF2, ATF3, ATF4, ATP12A, ATP2B2, ATP4A, ATP5F1A, ATP5F1E, ATP5PB, ATP6AP2, AVP, B2M, B3GLCT, BAK1, BAX, BBS9, BCL2, BCL2A1, BCL2L1, BDNF, BGLAP, BHMT, BIK, BIRC2, BIRC3, BLVRA, BMP1, BMP2, BMP4, BORA, BTK, BTLA, C1QBP, CADM1, CAPN1, CAPN10, CAPN2, CAPN3, CASD1, CASP1, CASP10, CASP2, CASP3, CASP6, CASP7, CASP8, CASP9, CAST, CAT, CAV1, CAV3, CBR1, CCL2, CCL20, CCL5, CCN1, CCN2, CCNC, CCND1, CD14, CD19, CD1A, CD34, CD36, CD4, CD40, CD44, CD46, CD5, CD58, CD68, CD69, CD7, CD8A, CD9, CDC42, CDH5, CDH7, CDK2, CDK20, CDK4, CDK6, CDKN1A, CDKN1B, CDKN2A, CDKN2B, CDKN3, CEBPA, CES1, CETP, CFLAR, CHAT, CHPT1, CHRNA9, CHUK, CISD1, CKB, CKM, CLPX, CNBP, CNTF, COL1A1, COL2A1, COL4A1, COL5A2, COMT, COQ10A, COQ7, COQ9, COX4I1, COX5A, COX7A1, CP, CPT1A, CPT2, CREB1, CREBBP, CRIPTO3, CRK, CRP, CS, CSAD, CSF1, CSF2, CSF3, CSNK1A1, CTDP1, CTRL, CTSB, CTSD, CTSG, CTSL, CUZD1, CXCL12, CXCL8, CXCR2, CXCR4, CYB5A, CYBA, CYBB, CYC1, CYCS, CYP11B2, CYP19A1, CYP1A1, CYP20A1, CYP2B6, CYP2C19, CYP2E1, CYP3A4, CYP4A11, CYP7A1, DAG1, DAO, DAXX, DBF4, DCD, DCN, DCT, DCXR, DDAH1, DDIT3, DDIT4, DDO, DDOST, DDT, DES, DGKA, DGKD, DHDDS, DHFR, DIABLO, DIAPH1, DIAPH2, DICER1, DLD, DMD, DMGDH, DNASE1, DNM1L, DNMT1, DNTT, DPP4, DR1, DUOX1, DUOX2, DYNC1H1, DYSF, E2F2, ECE1, ECH1, ECHS1, EDA, EDN1, EDN2, EDN3, EDNRA, EDNRB, EEF1A1, EEF1A2, EGF, EGFR, EGR1, EHHADH, EIF2A, EIF2AK2, EIF2S1, ELANE, ELN, ELP1, ENG, ENO1, ENO3, EP300, EPHX2, EPO, EPX, ERN1, ERRFI1, ESAM, ETFA, ETFDH, EXT1, F10, F2, F2R, F7, FABP2, FADD, FADS2, FAS, FASLG, FASN, FBXO32, FCAMR, FCGR2A, FCGR3A, FGF1, FGF18, FGF2, FGF5, FGFR2, FH, FKBP1B, FKBP4, FKBP5, FLOT2, FLT1, FLT4, FMN1, FN1, FOLH1, FOLR1, FOLR2, FOS, FOXO1, FOXO3, FOXO4, FTH1, FUS, FXN, G6PC1, G6PD, GAA, GAD1, GAD2, GADD45A, GALNS, GAMT, GAPDH, GCA, GCG, GCH1, GCHFR, GCK, GCKR, GCLC, GCLM, GDNF, GFAP, GFPT1, GGH, GGT1, GHR, GHRL, GHSR, GIP, GJA4, GK, GLA, GLO1, GLRX2, GLS, GLS2, GLUD1, GNAQ, GNAS, GNMT, GOT1, GP2, GPAM, GPD1, GPI, GPLD1, GPT, GPX1, GPX2, GPX3, GPX4, GPX5, GPX7, GRB2, GREM1, GRIA1, GRIA3, GRIA4, GRIK1, GRM2, GRM3, GRM7, GSK3B, GSR, GSS, GSTA1, GSTCD, GSTM2, GSTP1, GSX1, GTF3A, GYPA, H2AC25, H6PD, HADH, HAGH, HAO1, HBA1, HBB, HBEGF, HBG2, HDAC1, HDAC4, HDAC9, HEXA, HFE, HGF, HIF1A, HJV, HK2, HLA-A, HLA-B, HMBS, HMGB1, HMGCR, HMOX1, HMOX2, HNF4A, HP, HPRT1, HPSE, HRAS, HSD11B1, HSD17B10, HSF1, HSP90AA1, HSPA1A, HSPA5, HSPA9, HSPB1, HSPD1, HSPG2, HTR2A, HTR2B, IAPP, ICAM1, ID1, IDE, IDH1, IDH3B, IFI30, IFNG, IGF1, IGF2, IGFBP3, IGSF1, IKBKB, IKBKE, IKBKG, IL10, IL12A, IL18, IL1A, IL1B, IL1R1, IL2, IL23A, IL24, IL2RA, IL3, IL3RA, IL4, IL6, IL6R, INPPL1, INS, INSR, IQGAP1, IREB2, IRS1, IRS2, ITGA1, ITGA2, ITGAL, ITGAM, ITGAX, ITGB1, ITGB2, ITGB4, ITIH2, ITIH4, JAK1, JAK2, JAK3, JUN, JUND, KCNJ1, KCNMA1, KCNN1, KCNN2, KCNN3, KDR, KEAP1, KIF2A, KIT, KLF2, KLRG1, KMT2A, KRAS, LAMC1, LANCL1, LAP3, LCK, LDLR, LEFTY2, LEP, LEPR, LEPROT, LGALS3, LGALS4, LIPE, LOX, LPL, LPO, LTF, LYN, MAF, MAFA, MAOB, MAP2K1, MAP2K3, MAP2K4, MAP2K5, MAP2K6, MAP3K1, MAP3K14, MAP3K5, MAPK1, MAPK10, MAPK12, MAPK14, MAPK3, MAPK7, MAPK8, MAPK9, MAPKAPK2, MAPT, MARCKS, MARK2, MAT1A, MB, MBL2, MCL1, MCM5, MDH2, MDM2, ME1, MECP2, MEF2C, MEF2D, MFN2, MGP, MIF, MIOX, MIP, MKI67, MLXIPL, MLYCD, MMP1, MMP10, MMP13, MMP2, MMP20, MMP21, MMP3, MMP7, MMP9, MPO, MSRA, MSRB2, MSX2, MT-ATP6, MT-CO1, MT-CO2, MT-CO3, MT-CYB, MT-ND2, MT-ND3, MT-ND4, MT3, MTF1, MUC1, MYB, MYBPC3, MYC, MYD88, MYEF2, MYH14, MYH6, MYH7, MYL6B, MYLK, MYLK3, MYOD1, NAA10, NCAM1, NCF1, NCF2, NCF4, NCK1, NCOA1, NCOR1, NCOR2, NDUFA1, NDUFB7, NDUFS4, NEIL1, NEUROD1, NEUROG3, NFAT5, NFE2L2, NFKB1, NFKB2, NFKBIA, NGF, NHERF2, NID1, NKRF, NNT, NOS1, NOS2, NOS3, NOX1, NOX3, NOX4, NOX5, NOXA1, NOXO1, NPHS1, NPHS2, NPPA, NPTX2, NPY, NQO1, NR1H2, NR1H3, NR3C1, NR3C2, NRF1, NSMAF, NT5C, NT5C1A, NT5E, NTF3, NUDT6, OAT, OCLN, OGA, OGDH, OGG1, OGT, OLR1, OPRD1, OTC, OXCT1, P4HB, PAH, PARP1, PAX3, PBLD, PC, PCBD1, PCK1, PCK2, PCNA, PDE1C, PDE5A, PDGFA, PDGFB, PDGFRA, PDGFRB, PDHA1, PDHB, PDHX, PDIA3, PDK1, PDK4, PDP1, PDPK1, PDX1, PDXP, PEA15, PECAM1, PEX5, PFKL, PFKM, PFN3, PGAM1, PGAM2, PGK1, PGM1, PHB1, PHKA2, PIAS1, PIK3CA, PIK3CG, PIK3R1, PIN1, PITX3, PKLR, PKM, PKN1, PLA2G1B, PLAT, PLAU, PLCB1, PLCG1, PLG, PLIN1, PLIN2, PLN, PLPP1, PLPP3, PLS3, PML, PNPLA2, POLG, POLG2, POMC, POMGNT1, PON1, POR, PPARA, PPARD, PPARG, PPARGC1A, PPARGC1B, PPID, PPP1CA, PPP1R12A, PPY, PRDX3, PRDX5, PRDX6, PRKAA1, PRKAA2, PRKAB2, PRKAR1A, PRKAR2A, PRKCA, PRKCB, PRKCD, PRKCSH, PRKCZ, PRKD1, PRKG1, PRL, PRPF3, PRTN3, PSPH, PTEN, PTGER1, PTGES, PTGFR, PTGIS, PTGS1, PTGS2, PTH, PTK2, PTK2B, PTPN1, PTPN11, PTPN6, PTPRC, PTPRF, PTPRN, PTPRN2, PTPRU, PTS, PTX3, PYGM, PYY, QDPR, RAC1, RAC2, RACGAP1, RAD51, RAD52, RAF1, RAG2, RAP1A, RAPGEF3, RARA, RBFOX2, RBP1, RCN2, REL, RELA, RELB, REN, RET, RETN, RGN, RHOA, RHOD, RIPK1, RNF123, RNF19A, RPS27A, RPS6KB1, RRM1, RXRA, RYR2, S100A1, S100A12, S100B, SAE1, SARDH, SCAP, SCARA3, SCARB1, SCD, SDHA, SDHB, SDHC, SDHD, SDS, SELP, SERPINB2, SERPINC1, SERPIND1, SERPINE1, SERPINE2, SERPINF1, SETD2, SETD7, SFTPA2, SGCB, SHC1, SHC2, SHC4, SHH, SHMT2, SIM2, SIN3A, SIRT1, SIRT2, SLC17A5, SLC19A2, SLC25A1, SLC25A10, SLC25A14, SLC25A20, SLC25A27, SLC25A4, SLC25A5, SLC2A1, SLC2A2, SLC2A3, SLC2A4, SLC2A5, SLC37A4, SLC5A1, SLC5A2, SLC6A12, SLC7A1, SLC7A10, SLC7A2, SMAD2, SMAD3, SMAD4, SMAD7, SMARCA4, SMPD2, SNAP23, SNAP25, SOD1, SOD2, SOD3, SORD, SOX13, SP1, SP3, SPI1, SPP1, SPR, SPTLC1, SQSTM1, SRA1, SRC, SRGN, SSBP1, SST, STAB1, STAB2, STAT1, STAT3, STAT5A, STAT5B, STK11, SUCLG2, SULT1E1, SUMO1, SUMO2, SUMO3, SUV39H1, SYK, SYNPO, TAC1, TANK, TBK1, TBXA2R, TBXAS1, TCF7L2, TEK, TERT, TF, TFAM, TFAP2A, TFB1M, TFB2M, TFEC, TFRC, TG, TGFA, TGFB1, TH, THBD, THBS1, THY1, TIMM17A, TIMM22, TIMM23, TIMM44, TIMP1, TJP1, TKT, TLE4, TLR4, TMPRSS15, TNF, TNFAIP3, TNFRSF10A, TNFRSF10B, TNFRSF11A, TNFRSF11B, TNFRSF1A, TNFRSF1B, TNFRSF25, TNFSF11, TNFSF13B, TNNI3, TOP1, TP53, TPH1, TPI1, TPO, TRA, TRADD, TRAF4, TRAF6, TRIB3, TRIM63, TRPC3, TRPC5, TSC2, TSHB, TXN, TXN2, TXNIP, TYK2, TYR, UBA2, UBE2I, UBE2V2, UCP1, UCP2, UCP3, UQCR11, VAMP2, VAMP3, VAMP7, VAMP8, VASP, VCAM1, VCAN, VCL, VDAC1, VEGFA, VEGFD, VHL, VIM, VIP, VIPR1, VTI1B, VTN, VWF, WAS, WASF1, WNT1, WT1, XDH, XIAP, YWHAZ
Column: 1755-8794-3-49-S2.XLS-Final_1026_ROS-Diabetes_targets-Additional_File_2_The_list_of_1_026_ROS-Diabetes_targets
Caption: to fit in the table. The full contents are available in the Additional File **2**  Additional file 2The list of 1,026 ROS-Diabetes targets  Click here for file

Genes (26): ACACA, ACTC1, AGT, ALPP, CBL, CD28, CD44, CS, FCGR3A, GFAP, IGF1, IL2, IL6, JAK2, KAT7, MET, MPO, NES, NPY, PDHX, PLAU, PLCB1, PLCG1, PTEN, SLC12A1, VWF
Column: 1755-8794-3-49-S7.XLS-Sup_Table_VIII-Unnamed_1
Caption: significant difference among the targets from the three different background sets (See Additional File **7**)  Additional file 7Comparisons of target frequencies among three background sets  Click here for file

Paper: PMC2988702
